Paper: PMC3340505
Gene lists read by software from the paper's tables and supplementary files (Rummagene). Names were converted to human gene symbols, whatever the organism studied; row order is not kept.

Column: v1.xml-Table_1-Disrupted
Genes (21): FOXP1, AUTS2, GNA14, ZNF507, ZNF804A, GRIN2B, SMG6, TCF4, PDE10A, PON3, SATB2, CDKL5, SNRPN, SPAST, MBD5, LDLRAD4, SOX5, EHMT1, ZNHIT6, KIRREL3, CHD8
